Source: Rummagene, which extracts columns of genes from supplementary tables. Genes are given as human symbols even where the study used another organism, and not in the table's order.

Genes (32): AGK, AK7, BMP2K, BMPR1A, BMPR1B, CDC7, CDK4, CDKL4, CERKL, DOLK, LIMK2, LYN, MAGI2, MAP2K1, MAP4K1, MST1R, MYLK, NEK4, NME4, PGK1, PI4K2B, PIK3CA, PKN3, PRKCB, PRKD3, PTK2, RIOK2, SGK3, STK32A, TRIB1, ULK4, WNK1
Column: oncotarget-06-16774.nxml--Gene_Symbol
Caption: kinase genes. Both statistics and sensitivity parameters were used for selection of “hits” [9, **1**]  Functional categories of kinase hitsAK7ULK4NEK8*TRIB1BMPR1BCERKLCDK4PIK3CABMPR1ASPHK2*NME4PRKD3DGKB*LIMK2PGK1PRKCD*DYRK4*PKN3SGK3PTK2BMP2KSTK39*MAP2K1PI4K2BHK2*PRKCBNEK4STK32ANEK9*MAGI2LYNMYLKDOLKCDC7MAP4K1MST1RAGKCDKL4WNK1RIOK2

Paper: PMC4599307
